Paper: PMC9178101
Source: Rummagene, which extracts columns of genes from supplementary tables. Genes are given as human symbols even where the study used another organism, and not in the table's order.

Column: DataSheet1.xlsx-Supplemental_Table_3-FATHMM-Supplemental_Table_3_-_Variant_pathogenicity_predictions_provided_by_FATHMM_Shihab_et_al_2013; DataSheet1.xlsx-Supplemental_Table_4-SNPS_GO-Supplemental_Table_4_-_Variant_pathogenicity_predictions_provided_by_SNPS_GO_Calabrese_et_al_2009_Capriotti_and_Altman_2011
Caption: Click here for additional data file
Genes (23): PCCB, ACADM, ACADVL, ACAD8, HADHB, PAH, BCKDHB, ASS1, ASL, CPT2, MTRR, PCCA, GALE, GALT, ACAT1, MCCC2, GCDH, HLCS, BTD, IVD, ETFDH, ACADSB, CPT1A

Column: DataSheet1.xlsx-Supplemental_Table_5_-_Scoring-Unnamed_3
Caption: Click here for additional data file
Genes (31): MTRR, GCDH, IVD, ACADSB, BCKDHA, ASS1, ASL, MCCC2, ACADVL, ACAD8, HADHA, ETFDH, PCCB, AUH, BCKDHB, CPT2, ACAT1, MMUT, GALE, PCCA, FAH, HPD, BTD, ACADM, HADHB, HLCS, MLYCD, DBT, PAH, GALT, MTR
